Paper: PMC5633497
Gene lists read by software from the paper's tables and supplementary files (Rummagene). Names were converted to human gene symbols, whatever the organism studied; row order is not kept.

Column: MC-56-2512-s005.docx-0-TF
Caption: Table S2. Transcription Factor Binding Site (TFBS) overlap with miRNA primary‐miRNA (pri‐miRNA) transcript for transcription factors (TFs) and miRNAs associated in normal colonic mucosa  Click here for additional data file
Genes (15): BACH1, BCL11A, CTCF, ELF1, GABPA, HDAC6, HMGN3, NFYA, PHF8, RBBP5, SMARCC1, SP1, TCF12, ZBTB33, ZNF263

Column: MC-56-2512-s006.docx-0-TF
Caption: Table S3. Seed matches found between miRNAs and transcription factors (TFs) associated in normal colonic mucosa  Click here for additional data file
Genes (24): ATF1, BACH1, BCL11A, BCLAF1, CTCF, ELF1, ELK1, ETS1, GABPA, HDAC6, HDAC8, HMGN3, JUN, MEF2A, NFYA, PHF8, RBBP5, SMARCC1, SMARCC2, SP1, STAT5A, TCF12, ZBTB33, ZNF263
